Paper: PMC10899222
Source: Rummagene, which extracts columns of genes from supplementary tables. Genes are given as human symbols even where the study used another organism, and not in the table's order.

Column: 41467_2024_45617_MOESM1_ESM.pdf-5-Atom_1
Genes (6): C3, C5, C2, POLR3H, C7, C4A
